Paper: PMC13786562 (part 2 of 3)
Gene lists read by software from the paper's tables and supplementary files (Rummagene). Names were converted to human gene symbols, whatever the organism studied; row order is not kept.

Column: 12864_2026_13293_MOESM7_ESM.xlsx-08_SUPPA2_Genes-ensgene; 12864_2026_13293_MOESM7_ESM.xlsx-09_SUPPA2_Events-ensgene; 12864_2026_13293_MOESM7_ESM.xlsx-09_SUPPA2_Events-gene_id
Genes (1859): AAGAB ABCA9 ABCB7 ABCB8 ABCD4 ABHD11 ABHD17C ABI3 ABL1 ACAD10 ACAP3 ACLY ACO1 ACTN1 ACTN4 ACTR3 ACVR1 ADAM17 ADAM32 ADAMTS1 ADAMTS9 ADCK1 ADCY3 ADCY6 ADD2 ADGRB1 ADGRE5 ADGRF5 ADGRL4 ADH5 ADHFE1 ADNP ADPGK ADPRM AEBP2 AFAP1L1 AGO1 AGPAT1 AGPAT3 AHSA1 AIMP1 AIRIM AK1 AK2 AK3 AK4 AK6 AKAP3 AKAP7 AKT1 AKT2 ALDH16A1 ALDH1L2 ALDH6A1 ALG10B ALG2 ALKBH5 AMIGO2 AMOTL1 AMOTL2 ANAPC5 ANGPT2 ANKEF1 ANKRD10 ANKRD18A ANKRD26 ANKRD28 ANKRD29 ANKRD36B ANKRD9 ANLN ANO10 ANXA6 AOC3 AP1G1 AP1M1 AP1S1 AP2A2 AP2B1 AP3D1 AP3M1 AP3S2 AP4M1 APAF1 APEH APH1B APLP2 APOL2 APOL4 APRT ARF1 ARF3 ARFGEF2 ARHGAP23 ARHGAP25 ARHGAP32 ARHGAP9 ARHGEF11 ARHGEF12 ARHGEF15 ARHGEF2 ARHGEF7 ARID1A ARL14EPL ARL4A ARL6IP6 ARL9 ARMC6 ARMCX2 ARPC5 ARRB1 ARRDC2 ARSI ARVCF ASAH1 ASAH2B ASAP1 ASCC2 ASDURF ASIC3 ASNS ATF6 ATG12 ATG9A ATN1 ATP2B3 ATP5F1C ATP5F1D ATP5MC3 ATP5MF ATP6AP2 ATP6V1G1 ATP6V1H ATP8B2 ATPAF1 ATPAF2 ATPSCKMT ATRAID ATXN7 ATXN7L2 ATXN7L3 AURKA AXIN1 AXIN2 AXL B3GAT2 B4GALT2 BACC1 BACE2 BACH1 BAZ1A BBC3 BBOF1 BBS5 BCAP29 BCAR1 BCL10 BCL11B BCL2L2-PABPN1 BCLAF3 BCR BLVRA BMAL2 BMP4 BMPER BMPR2 BNIP2 BOD1 BOLA3 BORCS5 BRAF BRD1 BRD10 BRI3 BROX BRSK2 BRWD1 BTBD3 BUB1 BZW1 C11orf58 C14orf119 C15orf40 C17orf58 C18orf32 C19orf25 C1D C1S C1orf52 C22orf39 C5orf24 C7orf25 C9orf85 CACNA1C CACNA2D1 CACNB3 CACYBP CALCOCO2 CALCRL CALHM2 CALM1 CALU CAMK2G CAMKK1 CAMKMT CAMSAP2 CANT1 CAPG CARD16 CARD8 CARM1 CASP3 CATSPERG CAV2 CBFB CBLB CBR1 CCAR1 CCDC107 CCDC12 CCDC138 CCDC149 CCDC15 CCDC186 CCDC25 CCDC28B CCDC39 CCDC50 CCDC51 CCDC77 CCDC90B CCDC92 CCDC93 CCNE2 CCNI2 CCNJL CCNK CCNL1 CCNQ CCNYL1 CCP110 CCSAP CD109 CD151 CD34 CD37 CD63 CD81 CD82 CD9 CDC16 CDC25A CDC42BPB CDC6 CDCA7L CDH13 CDH23 CDK10 CDK11B CDK16 CDK17 CDK19 CDK2 CDK20 CDK2AP1 CDK6 CDKL3 CELF1 CELSR1 CEMIP2 CENPH CENPT CEP170B CEP192 CETN3 CFAP300 CFAP46 CFAP57 CFAP69 CFAP70 CHAD CHD8 CHD9 CHLSN CHMP3 CHN1 CHORDC1 CHPF CHRNA6 CHST11 CIAO2A CIBAR1 CIMAP3 CISD2 CITED2 CKAP5 CLCN3 CLCN7 CLDN5 CLEC1A CLEC4A CLINT1 CLIP1 CLK2 CLN5 CLNS1A CLSTN1 CLTC CLU CMC1 CMC2 CMIP CMTM7 CNFN CNIH1 CNOT1 CNOT4 CNOT6L CNST CNTNAP3 CNTROB COMMD4 COMMD6 COMMD9 COP1 COPA COPS2 COPS6 COPS8 COQ10A COQ6 COQ7 CORO6 COX15 COX18 COX20 COX5A COX6C COX7B CPA4 CPD CPEB2 CPLX1 CPNE1 CPSF4 CPSF6 CPT1A CREB3L2 CREBBP CRK CRLF1 CRLS1 CRYBB2 CSMD2 CSMD3 CSNK1D CSNK1E CSNK2A1 CTBP1 CTBP2 CTC1 CTDNEP1 CTDSPL CTF1 CTHRC1 CTIF CTNNAL1 CTNNBIP1 CTNND1 CTNS CTSB CTSC CTSS CTTN CUL4B CWC27 CXXC5 CYB561A3 CYB5R3 CYCS CYP21A2 CYP26A1 DACH1 DAP3 DBP DCAF17 DCBLD1 DCBLD2 DCP2 DCTD DCTN5 DDAH2 DDX17 DDX24 DDX46 DDX5 DDX6 DEAF1 DEDD DENND2B DENND2C DENND5A DEPDC4 DEPDC5 DERL2 DERPC DGUOK DHFR DHFR2 DHRS7 DHX30 DHX8 DIMT1 DIPK2A DLD DLEC1 DLG4 DMBT1 DMRT1 DNAAF4 DNAI3 DNAJC6 DNASE1L2 DNASE1L3 DNASE2 DNM2 DNMBP DNMT1 DNMT3A DNPEP DOC2A DOCK6 DOK4 DORIP1 DPH5 DPM3 DPP3 DPY19L1 DPYSL3 DRAM2 DROSHA DSE DSP DST DSTN DUS2 DUSP6 DUT DVL3 DYNC1H1 DYNC2LI1 DYSF DZIP3 E2F3 EAF2 ECI1 ECM1 ECPAS EDF1 EDIL3 EDNRB EDRF1 EEF1A1 EEF1AKMT1 EEF1B2 EFCAB11 EFCAB14 EFEMP1 EFTUD2 EGFL8 EHBP1 EI24 EIF1AX EIF2A EIF3E EIF3I EIF4A1 EIF4A2 EIF4A3 EIF4B EIF4E EIF4G1 EIF4H ELAC2 ELAVL1 ELMO1 ELOB ELP4 ELP5 ELP6 EMC1 EMC10 EMC3 EMC6 EMCN EMP2 ENAH ENG ENO1 ENO2 ENTPD1 ENTPD6 ENY2 EPB41L3 EPHA4 EPHA7 EPHB4 EPN1 EPS15L1 ERCC5 ERF ERG ERGIC3 ERVK3-1 ERVMER34-1 ESCO1 ESYT1 ETFA ETS2 ETV4 EVA1C EVI5L EVL EXOC5 EXOC7 EXOG EXT2 F5 FADS2 FAIM FAM107B FAM120A FAM168B FAM169A FAM184A FAM193B FAM219B FAM227A FAM234A FAM24B FAM76B FANCG FANK1 FAP FASTKD2 FBXL12 FBXL19 FBXL5 FBXL8 FBXO21 FBXO38 FBXO9 FBXW11 FBXW8 FCF1 FDPS FGF5 FGFR1OP2 FHIT FIRRM FIS1 FKBP11 FKBP9 FKRP FKTN FLI1 FLII FLNA FLYWCH1 FN1 FNDC3B FNDC5 FNIP1 FOXP1 FPGS FRMD6 FRYL FSD2 FSTL1 FTH1 FYN FZD3 FZR1 G3BP1 G6PC3 GABARAP GABPA GALK2 GALNT15 GANAB GAR1 GAREM1 GAS2L1 GASK1B GCLC GDI2 GEMIN2 GEMIN7 GEN1 GGA1 GGCX GGPS1 GGTA1 GIMAP4 GJA5 GLB1L GLG1 GLI2 GLT8D1 GLUD1 GLUL GMIP GMPPB GNAS GNB2 GNB3 GNPDA2 GNPNAT1 GNPTG GNS GOLGA6L10 GOLGA7 GOLGA8A GOLGB1 GOLM1 GORAB GOSR1 GPANK1 GPBP1L1 GPHRA GPI GPR108 GPR146 GPR37L1 GPRC5A GPX8 GRID2IP GRIK5 GRIP1 GRK6 GRSF1 GSE1 GSPT1 GTF2A2 GTF2H2 GTF2H2C GTF2H3 GTF2I GTF3C1 GTPBP2 GUCY1A1 GVQW3 H2AZ1 H2AZ2 H3-3B H6PD HBP1 HCCS HCRTR1 HDAC10 HDAC7 HDDC3 HEATR1 HECTD4 HEG1 HERPUD2 HEXA HEXIM2 HIGD1A HILPDA HINFP HLA-A HLA-B HLA-DMA HMBS HMCES HMGB1 HMGB2 HMGB3 HMGCR HNRNPA1 HNRNPA3 HNRNPAB HNRNPD HNRNPF HNRNPH3 HNRNPK HNRNPL HNRNPLL HNRNPM HNRNPUL1 HOOK2 HOOK3 HOPX HOXA10 HOXB6 HOXD8 HPS3 HRAS HRH1 HSD17B14 HSPA4L HSPA5 HSPD1 HSPH1 HTATIP2 HTD2 HTRA1 HUS1 HYAL2 IAH1 IDH2 IDH3B IFI16 IFT52 IFT74 IGF2BP2 IGF2BP3 IGFBP2 IGHMBP2 IGSF8 IKBIP IL16 IL18RAP IL33R IL36R IL6ST ILRUN IMMP2L IMP4 IMPDH1 INCENP INO80C INO80E INSR INTS6L INTS7 IPCEF1 IRAK4 IRF2BP2 IRF5 ISCA2 ISYNA1 ITGA3 ITGB4 ITPK1 ITPRID2 ITSN2 JADE3 JAG2 JAM2 JAM3 JARID2 JKAMP JMJD7-PLA2G4B JMJD8 JOSD2 KANK2 KANK3 KANSL1 KARS1 KAT5 KATNA1 KCNRG KCNS1 KCNS2 KCP KDM2A KDM3A KDM5B KDM5C KEAP1 KHDC4 KIAA0930 KIAA1191 KLC1 KLF11 KLF2 KLHDC9 KLHL24 KLHL4 KMT2E KPNA2 KRT80 KYAT3 LAMP2 LAMTOR3 LAMTOR4 LARP1 LARS2 LAS1L LDAF1 LDHA LENG8 LGALS3BP LGALS9 LILRA6 LIMD2 LIMS2 LMAN2 LMBR1L LMNA LNPK LONRF2 LOX LPAR1 LPAR2 LRCH4 LRIG3 LRP12 LRPPRC LRRC14 LRRC17 LRRC32 LRRC42 LRRC57 LRRC8D LRRC8E LRRFIP1 LSM4 LSM5 LSM6 LTAP1 LTBP4 LY96 LYN LYPD1 LYSMD4 LZIC LZTS2 MAFG MAGED2 MAGOHB MAGT1 MAMSTR MAN1B1 MANSC1 MAP2K6 MAP3K12 MAP3K7 MAP4K2 MAP4K3 MAP4K4 MAP6 MAP7D1 MAPK12 MAPK8IP3 MAPKAPK3 MARCHF6 MARCHF7 MARVELD3 MASTL MATR3 MAX MBD4 MCM5 MCM9 MCTP1 MCTS1 MDFI ME2 ME3 MECP2 MED12L MED13L MED17 MED20 MED29 MED31 MED6 MEGF11 MEGF6 MEGF8 MEPCE METRNL METTL8 MGA MGAT1 MGP MGST2 MGST3 MICOS10 MICU1 MID1IP1 MIX23 MKI67 MKNK2 MKRN1 MMGT1 MMP14 MMP2 MNAT1 MOB4 MOCS2 MORC4 MORF4L2 MOV10 MPDZ MPP7 MPV17L MPZL1 MRFAP1 MRM2 MRPL24 MRPL28 MRPL33 MRPL47 MRPL9 MRPS11 MRPS12 MRPS16 MRPS24 MRPS25 MRPS28 MRPS34 MRTFB MSANTD3 MSH3 MT1G MTA2 MTAP MTCH2 MTCL1 MTCL3 MTDH MTFR2 MTHFD1L MTHFS MTMR14 MTMR6 MTRR MTURN MVK MVP MXRA7 MYB MYCL MYEOV MYH11 MYL9 MYO15A MYO1B MYO1C MYO9B NAA10 NAA20 NAB1 NABP2 NAF1 NAGA NAP1L4 NAPRT NARF NAV1 NBDY NBPF11 NBPF12 NCEH1 NCKAP1 NCKIPSD NCOR2 NCS1 NCSTN NDEL1 NDUFAF1 NDUFB1 NDUFB5 NDUFC1 NDUFC2 NDUFS1 NDUFS5 NECTIN1 NEK2 NEK9 NETO2 NF2 NFATC2IP NFIA NFKB1 NFYA NFYB NHERF2 NHLRC3 NHLRC4 NHSL1 NHSL3 NIBAN2 NICN1 NLRC5 NMRK1 NMT1 NOMO3 NOTCH2NLA NOXA1 NPAS3 NPIPA9 NPRL3 NPTN NQO1 NR1H2 NR2C1 NR2F1 NR3C1 NRP1 NSA2 NSDHL NSL1 NSMAF NSMCE2 NSUN7 NT5C2 NTAQ1 NTN4 NTPCR NUCLEOLIN NUDCD1 NUDCD2 NUDT4 NUDT5 NUDT6 NUMBL NUP93 NUPR1 NUTF2 NUTM1 NXF1 OAF OBSL1 OCIAD2 ODC1 OGFOD1 OLA1 OLAH OLFM2 OPRL1 OPTN ORAI3 ORC1 ORMDL1 OSBPL9 OSGEPL1 OTUD5 OTUD7A OXA1L OXCT1 OXLD1 P3H2 PABPC1 PABPC1L PABPN1 PACC1 PACS2 PAFAH2 PALLD PALS2 PAPSS2 PARD6A PARP15 PBDC1 PBLD PBXIP1 PCDH15 PCDH9 PCDHGC3 PCGF3 PCLO PCMT1 PCMTD2 PCNP PCSK5 PCSK7 PDCD2 PDE1A PDE6B PDE6D PDE8A PDGFB PDGFC PDIA3 PDK2 PDLIM4 PDLIM5 PDPR PDZD7 PEA15 PEAR1 PET100 PEX10 PEX2 PEX26 PEX5L PFDN6 PFKFB3 PGAP4 PGCKA1 PGF PGK1 PGM3 PHF10 PHF23 PHKG1 PHKG2 PHYHD1 PI4KB PIAS2 PICALM PIGF PIGP PIGZ PINLYP PISD PITPNM3 PIWIL3 PKD2 PKM PKN1 PKP4 PLA2G12A PLAT PLBD2 PLD1 PLD2 PLEKHA1 PLEKHA8 PLEKHG1 PLEKHG2 PLEKHH3 PLEKHM1 PLPPR2 PLRG1 PLS3 PLSCR3 PLTP PLXNB1 PLXNB2 PMF1-BGLAP PML PMP22 PNISR PNPLA4 PODXL POLA2 POLD4 POLDIP2 POLG POLR1A POLR2E POLR2F POLR2H POLR2J3 POLR3E POLR3G POLR3H POMP POMT2 PON2 POP1 POPDC2 POSTN PPCDC PPIG PPP1CB PPP2CA PPP2R1A PPP2R1B PPP2R5E PPP3CA PPP4R1 PPP4R3A PRCP PRDM5 PRELID3B PRG2 PRKAR2B PRKCH PRKD1 PRKD3 PRKDC PRMT1 PRMT2 PROSER1 PRPS1 PRPSAP1 PRR13 PRRC2A PRRC2B PRXL2A PSD PSD4 PSENEN PSMA4 PSMA5 PSMC2 PSMC3IP PSMC4 PSMD12 PSMD5 PSMD7 PSMD9 PSME3IP1 PSMG1 PSMG3 PTCD2 PTEN PTER PTGES3 PTK6 PTP4A1 PTPN12 PTPRF PTPRM PTTG1IP PUS10 PVR PWP1 PWWP2B PWWP3A PXN PYCR1 PYM1 PYROXD2 QTGAL QTRT2 RAB11A RAB11FIP2 RAB11FIP5 RAB14 RAB18 RAB1A RAB2A RAB36 RAB3GAP1 RAB42 RAB43 RAB5A RAB6A RAB8A RAB9A RABL3 RABL6 RACGAP1 RAD21 RAI14 RALB RALGDS RALGPS2 RAN RANGAP1 RAP1B RAP2C RAPGEF1 RAPGEF3 RARA RASA1 RAVER2 RBBP4 RBBP7 RBIS RBM12 RBM12B RBM14 RBM15 RBM19 RBM25 RBM4 RBM7 RBM8A RBMXL1 RBPMS2 RCE1 RCHY1 RCN2 REEP5 RELT REPS2 RER1 REV1 REV3L REX1BD RFWD3 RFX8 RFXANK RGPD3 RGPD6 RGS19 RGS22 RGS5 RGS9 RHBDD2 RHOBTB2 RICTOR RIF1 RIMS2 RIOX2 RIT1 RMI1 RNASE1 RNASE4 RND3 RNF121 RNF130 RNF145 RNF166 RNF182 RNF217 RNF38 RNF40 RNF6 RNF7 ROBO4 RPA3 RPAP3 RPL11 RPL13 RPL14 RPL15 RPL22 RPL22L1 RPL23 RPL23A RPL24 RPL27A RPL28 RPL29 RPL31 RPL32 RPL34 RPL35 RPL35A RPL36A RPL36A-HNRNPH2 RPL37A RPL38 RPL6 RPL7 RPL8 RPLP1 RPP38 RPP40 RPRD2 RPS10-NUDT3 RPS14 RPS19 RPS24 RPS27L RPS3 RPS6 RPS6KA2 RPS6KA6 RPS6KB1 RPS9 RSBN1L RSL24D1 RSPH1 RTCA RTF2 RTTN RUNDC3A RUSC2 RWDD4 RXRB RYK RYR3 S100A16 S100A3 S100A4 SACK1H SC5D SCAF11 SCAF8 SCAMP1 SCAMP3 SCARA3 SCARB1 SCFD2 SCMH1 SCP2 SCRN2 SCYL2 SDF4 SDHA SEC11C SEC61G SEL1L3 SELENOT SELENOW SEMA3E SEMA4A SEMA4F SEMA6B SENP6 SEPTIN3 SEPTIN6 SEPTIN8 SEPTIN9 SERP1 SET SETBP1 SETD1A SFT2D2 SGMS2 SGSH SH2D4B SH2D5 SH3BGR SHC1 SHLD1 SHTN1 SIGIRR SIN3A SINHCAF SIRPB2 SIRT2 SIX1 SKIC8 SKP1 SLAIN2 SLC10A3 SLC12A4 SLC12A9 SLC17A9 SLC19A1 SLC1A5 SLC20A2 SLC24A4 SLC25A23 SLC25A24 SLC25A28 SLC25A3 SLC25A46 SLC26A11 SLC29A1 SLC33A1 SLC35A5 SLC35F2 SLC35G1 SLC35G2 SLC38A2 SLC43A1 SLC43A2 SLC66A3 SLC67A1 SLC6A8 SLC7A5 SLC9B2 SLCO2A1 SLIT1 SLK SLX9 SMAD1 SMAD5 SMAGP SMAP2 SMARCA1 SMARCAD1 SMARCC2 SMARCD1 SMC6 SMIM11 SMIM15 SMIM30 SMNDC1 SMYD3 SNAP23 SNAPC2 SNAPC4 SNAPC5 SNF8 SNRK SNRNP35 SNRPB SNRPB2 SNRPC SNRPD1 SNX1 SNX11 SNX2 SNX3 SNX7 SON SOX10 SOX30 SOX5 SP1 SP3 SP4 SPAG4 SPAG8 SPAST SPATA18 SPATA7 SPCS1 SPCS2 SPIRE1 SPRED3 SPSB1 SRD5A3 SREBF1 SREK1 SRGAP3 SRI SRP9 SRPX SRSF10 SRSF2 SRSF3 SRSF5 SRSF7 SS18 SSR1 SSR3 ST20-MTHFS ST3GAL1 ST6GAL1 ST7 STARD4 STK16 STK25 STK36 STMN1 STOX2 STT3A STX10 STX1A STXBP5 SUB1 SUGP2 SUMF2 SUMO2 SUPT6H SUV39H2 SUZ12 SWAP70 SWT1 SYNCRIP SYNPO SYNPO2 SYT2 SYTL5 SZT2 TADA2A TAF12 TAF13 TAF15 TAFAZZIN TAL1 TALDO1 TAMM41 TAOK3 TAP2 TAPBP TARDBP TATDN1 TATDN2 TATDN3 TBC1D14 TBC1D16 TBC1D30 TBC1D8 TBCB TBL1XR1 TBL2 TCAF1 TCAIM TCEAL1 TCEAL8 TCEAL9 TCERG1 TCF25 TCTN1 TDRD12 TEAD2 TENT4A TEPSIN TESC TESMIN TEX2 TFCP2 TFPI2 TG TGFBR2 THAP12 THNSL1 THOC2 THOC5 THRA THSD1 THUMPD3 TIA1 TIGAR TIMELESS TIMM10B TIMM13 TIPE3 TKT TLCD3A TLE5 TLN2 TLR3 TLX1 TM2D2 TMA16 TMBIM4 TMCC3 TMCO1 TMED5 TMED7-TICAM2 TMEFF2 TMEM106C TMEM127 TMEM132A TMEM139 TMEM161A TMEM169 TMEM171 TMEM175 TMEM179B TMEM200B TMEM217B TMEM234 TMEM41B TMEM45B TMEM59 TMEM70 TMEM94 TMEM98 TMPO TMPPE TMSB15C TMTC4 TNFRSF10B TNFRSF14 TNFRSF25 TNFSF4 TNIP1 TNIP3 TNXB TOMM5 TOMM6 TOR1AIP2 TP53BP1 TP53I3 TP53INP2 TP53RK TPGS2 TPI1 TPM3 TPM4 TPP2 TPT1 TRA2B TRAF6 TRAPPC5 TRAPPC6B TRAPPC8 TRIB1 TRIB2 TRIM16 TRIM26 TRIM46 TRIP12 TRIT1 TRMT2A TRPC4AP TRPM3 TRPV3 TSC22D4 TSEN34 TSFM TSHZ1 TSLIG2 TSPAN3 TSPAN5 TSPAN7 TTC17 TTYH3 TUBA1C TUBB6 TUBGCP6 TXNDC17 TXNL4A TXNRD1 TXNRD3 U2AF2 UACA UAP1 UBA1 UBA2 UBC UBE2D2 UBE2D3 UBE2E2 UBE2G1 UBE2J2 UBE2K UBE2N UBE2S UBE2V2 UBE3A UBE4B UBN1 UBP1 UBQLN1 UBR5 UCHL5 UCK1 UFD1 UHMK1 UHRF1 UNC79 UQCR10 UQCRB UQCRC2 UQCRQ URGCP USH2A USHBP1 USP14 USP24 USP25 USP28 USP5 USP53 USP7 USP9X UTP15 UTRN UXS1 VAMP4 VASH2 VAT1 VCL VCP VDAC1 VEGFA VEPH1 VEZF1 VOPP1 VPS13D VPS26A VPS29 VPS37A VPS41 VTA1 VWA5B2 WASF3 WASHC1 WASHC3 WBP1L WDR18 WDR26 WDR31 WDR6 WDR62 WDR70 WDR75 WDR76 WDR89 WDTC1 WIPI2 WWC2 XAF1 XKR8 XPO1 XPO6 XPO7 YAE1 YBX3 YDJC YJEFN3 YLPM1 YWHAE YWHAZ YY1 ZBED1 ZBED11 ZBED5 ZBTB14 ZBTB18 ZBTB34 ZBTB38 ZBTB8A ZC3H12B ZC3H18 ZCRB1 ZDHHC7 ZDHHC8 ZFAND5 ZFAND6 ZFP14 ZFP62 ZFP90 ZFYVE1 ZFYVE19 ZFYVE21 ZKSCAN3 ZMIZ2 ZMYM1 ZMYM5 ZNF112 ZNF114 ZNF138 ZNF17 ZNF174 ZNF18 ZNF181 ZNF207 ZNF219 ZNF225 ZNF227 ZNF254 ZNF260 ZNF274 ZNF292 ZNF30 ZNF32 ZNF34 ZNF341 ZNF383 ZNF384 ZNF385A ZNF385D ZNF41 ZNF410 ZNF436 ZNF444 ZNF461 ZNF467 ZNF493 ZNF521 ZNF557 ZNF567 ZNF576 ZNF583 ZNF586 ZNF587 ZNF595 ZNF613 ZNF644 ZNF658 ZNF665 ZNF674 ZNF678 ZNF706 ZNF707 ZNF71 ZNF746 ZNF747 ZNF766 ZNF768 ZNF776 ZNF785 ZNF786 ZNFX1 ZNG1B ZNRF1 ZRANB2 ZUP1 ZWILCH

Column: 12864_2026_13293_MOESM7_ESM.xlsx-08_SUPPA2_Genes-symbol; 12864_2026_13293_MOESM7_ESM.xlsx-09_SUPPA2_Events-symbol
Genes (1860): AAGAB ABCA9 ABCB7 ABCB8 ABCD4 ABHD11 ABHD17C ABI3 ABL1 ACAD10 ACAP3 ACLY ACO1 ACTN1 ACTN4 ACTR3 ACVR1 ADAM17 ADAM32 ADAMTS1 ADAMTS9 ADCK1 ADCY3 ADCY6 ADD2 ADGRB1 ADGRE5 ADGRF5 ADGRL4 ADH5 ADHFE1 ADNP ADPGK ADPRM AEBP2 AFAP1L1 AGO1 AGPAT1 AGPAT3 AHSA1 AIMP1 AIRIM AK1 AK2 AK3 AK4 AK6 AKAP3 AKAP7 AKT1 AKT2 ALDH16A1 ALDH1L2 ALDH6A1 ALG10B ALG2 ALKBH5 AMIGO2 AMOTL1 AMOTL2 ANAPC5 ANGPT2 ANKEF1 ANKRD10 ANKRD18A ANKRD26 ANKRD28 ANKRD29 ANKRD36B ANKRD9 ANLN ANO10 ANXA6 AOC3 AP1G1 AP1M1 AP1S1 AP2A2 AP2B1 AP3D1 AP3M1 AP3S2 AP4M1 APAF1 APEH APH1B APLP2 APOL2 APOL4 APRT ARF1 ARF3 ARFGEF2 ARHGAP23 ARHGAP25 ARHGAP32 ARHGAP9 ARHGEF11 ARHGEF12 ARHGEF15 ARHGEF2 ARHGEF7 ARID1A ARL14EPL ARL4A ARL6IP6 ARL9 ARMC6 ARMCX2 ARPC5 ARRB1 ARRDC2 ARSI ARVCF ASAH1 ASAH2B ASAP1 ASCC2 ASDURF ASIC3 ASNS ATF6 ATG12 ATG9A ATN1 ATP2B3 ATP5F1C ATP5F1D ATP5MC3 ATP5MF ATP6AP2 ATP6V1G1 ATP6V1H ATP8B2 ATPAF1 ATPAF2 ATPSCKMT ATRAID ATXN7 ATXN7L2 ATXN7L3 AURKA AXIN1 AXIN2 AXL B3GAT2 B4GALT2 BACC1 BACE2 BACH1 BAZ1A BBC3 BBOF1 BBS5 BCAP29 BCAR1 BCL10 BCL11B BCL2L2-PABPN1 BCLAF3 BCR BLVRA BMAL2 BMP4 BMPER BMPR2 BNIP2 BOD1 BOLA3 BORCS5 BRAF BRD1 BRD10 BRI3 BROX BRSK2 BRWD1 BTBD3 BUB1 BZW1 C11orf58 C14orf119 C15orf40 C17orf58 C18orf32 C19orf25 C1D C1S C1orf52 C22orf39 C5orf24 C7orf25 C9orf85 CACNA1C CACNA2D1 CACNB3 CACYBP CALCOCO2 CALCRL CALHM2 CALM1 CALU CAMK2G CAMKK1 CAMKMT CAMSAP2 CANT1 CAPG CARD16 CARD8 CARM1 CASP3 CATSPERG CAV2 CBFB CBLB CBR1 CCAR1 CCDC107 CCDC12 CCDC138 CCDC149 CCDC15 CCDC186 CCDC25 CCDC28B CCDC39 CCDC50 CCDC51 CCDC77 CCDC90B CCDC92 CCDC93 CCNE2 CCNI2 CCNJL CCNK CCNL1 CCNQ CCNYL1 CCP110 CCSAP CD109 CD151 CD34 CD37 CD63 CD81 CD82 CD9 CDC16 CDC25A CDC42BPB CDC6 CDCA7L CDH13 CDH23 CDK10 CDK11B CDK16 CDK17 CDK19 CDK2 CDK20 CDK2AP1 CDK6 CDKL3 CELF1 CELSR1 CEMIP2 CENPH CENPT CEP170B CEP192 CETN3 CFAP300 CFAP46 CFAP57 CFAP69 CFAP70 CHAD CHD8 CHD9 CHLSN CHMP3 CHN1 CHORDC1 CHPF CHRNA6 CHST11 CIAO2A CIBAR1 CIMAP3 CISD2 CITED2 CKAP5 CLCN3 CLCN7 CLDN5 CLEC1A CLEC4A CLINT1 CLIP1 CLK2 CLN5 CLNS1A CLSTN1 CLTC CLU CMC1 CMC2 CMIP CMTM7 CNFN CNIH1 CNOT1 CNOT4 CNOT6L CNST CNTNAP3 CNTROB COMMD4 COMMD6 COMMD9 COP1 COPA COPS2 COPS6 COPS8 COQ10A COQ6 COQ7 CORO6 COX15 COX18 COX20 COX5A COX6C COX7B CPA4 CPD CPEB2 CPLX1 CPNE1 CPSF4 CPSF6 CPT1A CREB3L2 CREBBP CRK CRLF1 CRLS1 CRYBB2 CSMD2 CSMD3 CSNK1D CSNK1E CSNK2A1 CTBP1 CTBP2 CTC1 CTDNEP1 CTDSPL CTF1 CTHRC1 CTIF CTNNAL1 CTNNBIP1 CTNND1 CTNS CTSB CTSC CTSS CTTN CUL4B CWC27 CXXC5 CYB561A3 CYB5R3 CYCS CYP21A2 CYP26A1 DACH1 DAP3 DBP DCAF17 DCBLD1 DCBLD2 DCP2 DCTD DCTN5 DDAH2 DDX17 DDX24 DDX46 DDX5 DDX6 DEAF1 DEDD DENND2B DENND2C DENND5A DEPDC4 DEPDC5 DERL2 DERPC DGUOK DHFR DHFR2 DHRS7 DHX30 DHX8 DIMT1 DIPK2A DLD DLEC1 DLG4 DMBT1 DMRT1 DNAAF4 DNAI3 DNAJC6 DNASE1L2 DNASE1L3 DNASE2 DNM2 DNMBP DNMT1 DNMT3A DNPEP DOC2A DOCK6 DOK4 DORIP1 DPH5 DPM3 DPP3 DPY19L1 DPYSL3 DRAM2 DROSHA DSE DSP DST DSTN DUS2 DUSP6 DUT DVL3 DYNC1H1 DYNC2LI1 DYSF DZIP3 E2F3 EAF2 ECI1 ECM1 ECPAS EDF1 EDIL3 EDNRB EDRF1 EEF1A1 EEF1AKMT1 EEF1B2 EFCAB11 EFCAB14 EFEMP1 EFTUD2 EGFL8 EHBP1 EI24 EIF1AX EIF2A EIF3E EIF3I EIF4A1 EIF4A2 EIF4A3 EIF4B EIF4E EIF4G1 EIF4H ELAC2 ELAVL1 ELMO1 ELOB ELP4 ELP5 ELP6 EMC1 EMC10 EMC3 EMC6 EMCN EMP2 ENAH ENG ENO1 ENO2 ENTPD1 ENTPD6 ENY2 EPB41L3 EPHA4 EPHA7 EPHB4 EPN1 EPS15L1 ERCC5 ERF ERG ERGIC3 ERVK3-1 ERVMER34-1 ESCO1 ESYT1 ETFA ETS2 ETV4 EVA1C EVI5L EVL EXOC5 EXOC7 EXOG EXT2 F5 FADS2 FAIM FAM107B FAM120A FAM168B FAM169A FAM174C FAM184A FAM193B FAM219B FAM227A FAM234A FAM24B FAM76B FANCG FANK1 FAP FASTKD2 FBXL12 FBXL19 FBXL5 FBXL8 FBXO21 FBXO38 FBXO9 FBXW11 FBXW8 FCF1 FDPS FGF5 FGFR1OP2 FHIT FIRRM FIS1 FKBP11 FKBP9 FKRP FKTN FLI1 FLII FLNA FLYWCH1 FN1 FNDC3B FNDC5 FNIP1 FOXP1 FPGS FRMD6 FRYL FSD2 FSTL1 FTH1 FYN FZD3 FZR1 G3BP1 G6PC3 GABARAP GABPA GALK2 GALNT15 GANAB GAR1 GAREM1 GAS2L1 GASK1B GCLC GDI2 GEMIN2 GEMIN7 GEN1 GGA1 GGCX GGPS1 GGTA1 GIMAP4 GJA5 GLB1L GLG1 GLI2 GLT8D1 GLUD1 GLUL GMIP GMPPB GNAS GNB2 GNB3 GNPDA2 GNPNAT1 GNPTG GNS GOLGA6L10 GOLGA7 GOLGA8A GOLGB1 GOLM1 GORAB GOSR1 GPANK1 GPBP1L1 GPHRA GPI GPR108 GPR146 GPR37L1 GPRC5A GPX8 GRID2IP GRIK5 GRIP1 GRK6 GRSF1 GSE1 GSPT1 GTF2A2 GTF2H2 GTF2H2C GTF2H3 GTF2I GTF3C1 GTPBP2 GUCY1A1 GVQW3 H2AZ1 H2AZ2 H3-3B H6PD HBP1 HCCS HCRTR1 HDAC10 HDAC7 HDDC3 HEATR1 HECTD4 HEG1 HERPUD2 HEXA HEXIM2 HIGD1A HILPDA HINFP HLA-A HLA-B HLA-DMA HMBS HMCES HMGB1 HMGB2 HMGB3 HMGCR HNRNPA1 HNRNPA3 HNRNPAB HNRNPD HNRNPF HNRNPH3 HNRNPK HNRNPL HNRNPLL HNRNPM HNRNPUL1 HOOK2 HOOK3 HOPX HOXA10 HOXB6 HOXD8 HPS3 HRAS HRH1 HSD17B14 HSPA4L HSPA5 HSPD1 HSPH1 HTATIP2 HTD2 HTRA1 HUS1 HYAL2 IAH1 IDH2 IDH3B IFI16 IFT52 IFT74 IGF2BP2 IGF2BP3 IGFBP2 IGHMBP2 IGSF8 IKBIP IL16 IL18RAP IL33R IL36R IL6ST ILRUN IMMP2L IMP4 IMPDH1 INCENP INO80C INO80E INSR INTS6L INTS7 IPCEF1 IRAK4 IRF2BP2 IRF5 ISCA2 ISYNA1 ITGA3 ITGB4 ITPK1 ITPRID2 ITSN2 JADE3 JAG2 JAM2 JAM3 JARID2 JKAMP JMJD7-PLA2G4B JMJD8 JOSD2 KANK2 KANK3 KANSL1 KARS1 KAT5 KATNA1 KCNRG KCNS1 KCNS2 KCP KDM2A KDM3A KDM5B KDM5C KEAP1 KHDC4 KIAA0930 KIAA1191 KLC1 KLF11 KLF2 KLHDC9 KLHL24 KLHL4 KMT2E KPNA2 KRT80 KYAT3 LAMP2 LAMTOR3 LAMTOR4 LARP1 LARS2 LAS1L LDAF1 LDHA LENG8 LGALS3BP LGALS9 LILRA6 LIMD2 LIMS2 LMAN2 LMBR1L LMNA LNPK LONRF2 LOX LPAR1 LPAR2 LRCH4 LRIG3 LRP12 LRPPRC LRRC14 LRRC17 LRRC32 LRRC42 LRRC57 LRRC8D LRRC8E LRRFIP1 LSM4 LSM5 LSM6 LTAP1 LTBP4 LY96 LYN LYPD1 LYSMD4 LZIC LZTS2 MAFG MAGED2 MAGOHB MAGT1 MAMSTR MAN1B1 MANSC1 MAP2K6 MAP3K12 MAP3K7 MAP4K2 MAP4K3 MAP4K4 MAP6 MAP7D1 MAPK12 MAPK8IP3 MAPKAPK3 MARCHF6 MARCHF7 MARVELD3 MASTL MATR3 MAX MBD4 MCM5 MCM9 MCTP1 MCTS1 MDFI ME2 ME3 MECP2 MED12L MED13L MED17 MED20 MED29 MED31 MED6 MEGF11 MEGF6 MEGF8 MEPCE METRNL METTL8 MGA MGAT1 MGP MGST2 MGST3 MICOS10 MICU1 MID1IP1 MIX23 MKI67 MKNK2 MKRN1 MMGT1 MMP14 MMP2 MNAT1 MOB4 MOCS2 MORC4 MORF4L2 MOV10 MPDZ MPP7 MPV17L MPZL1 MRFAP1 MRM2 MRPL24 MRPL28 MRPL33 MRPL47 MRPL9 MRPS11 MRPS12 MRPS16 MRPS24 MRPS25 MRPS28 MRPS34 MRTFB MSANTD3 MSH3 MT1G MTA2 MTAP MTCH2 MTCL1 MTCL3 MTDH MTFR2 MTHFD1L MTHFS MTMR14 MTMR6 MTRR MTURN MVK MVP MXRA7 MYB MYCL MYEOV MYH11 MYL9 MYO15A MYO1B MYO1C MYO9B NAA10 NAA20 NAB1 NABP2 NAF1 NAGA NAP1L4 NAPRT NARF NAV1 NBDY NBPF11 NBPF12 NCEH1 NCKAP1 NCKIPSD NCOR2 NCS1 NCSTN NDEL1 NDUFAF1 NDUFB1 NDUFB5 NDUFC1 NDUFC2 NDUFS1 NDUFS5 NECTIN1 NEK2 NEK9 NETO2 NF2 NFATC2IP NFIA NFKB1 NFYA NFYB NHERF2 NHLRC3 NHLRC4 NHSL1 NHSL3 NIBAN2 NICN1 NLRC5 NMRK1 NMT1 NOMO3 NOTCH2NLA NOXA1 NPAS3 NPIPA9 NPRL3 NPTN NQO1 NR1H2 NR2C1 NR2F1 NR3C1 NRP1 NSA2 NSDHL NSL1 NSMAF NSMCE2 NSUN7 NT5C2 NTAQ1 NTN4 NTPCR NUCLEOLIN NUDCD1 NUDCD2 NUDT4 NUDT5 NUDT6 NUMBL NUP93 NUPR1 NUTF2 NUTM1 NXF1 OAF OBSL1 OCIAD2 ODC1 OGFOD1 OLA1 OLAH OLFM2 OPRL1 OPTN ORAI3 ORC1 ORMDL1 OSBPL9 OSGEPL1 OTUD5 OTUD7A OXA1L OXCT1 OXLD1 P3H2 PABPC1 PABPC1L PABPN1 PACC1 PACS2 PAFAH2 PALLD PALS2 PAPSS2 PARD6A PARP15 PBDC1 PBLD PBXIP1 PCDH15 PCDH9 PCDHGC3 PCGF3 PCLO PCMT1 PCMTD2 PCNP PCSK5 PCSK7 PDCD2 PDE1A PDE6B PDE6D PDE8A PDGFB PDGFC PDIA3 PDK2 PDLIM4 PDLIM5 PDPR PDZD7 PEA15 PEAR1 PET100 PEX10 PEX2 PEX26 PEX5L PFDN6 PFKFB3 PGAP4 PGCKA1 PGF PGK1 PGM3 PHF10 PHF23 PHKG1 PHKG2 PHYHD1 PI4KB PIAS2 PICALM PIGF PIGP PIGZ PINLYP PISD PITPNM3 PIWIL3 PKD2 PKM PKN1 PKP4 PLA2G12A PLAT PLBD2 PLD1 PLD2 PLEKHA1 PLEKHA8 PLEKHG1 PLEKHG2 PLEKHH3 PLEKHM1 PLPPR2 PLRG1 PLS3 PLSCR3 PLTP PLXNB1 PLXNB2 PMF1-BGLAP PML PMP22 PNISR PNPLA4 PODXL POLA2 POLD4 POLDIP2 POLG POLR1A POLR2E POLR2F POLR2H POLR2J3 POLR3E POLR3G POLR3H POMP POMT2 PON2 POP1 POPDC2 POSTN PPCDC PPIG PPP1CB PPP2CA PPP2R1A PPP2R1B PPP2R5E PPP3CA PPP4R1 PPP4R3A PRCP PRDM5 PRELID3B PRG2 PRKAR2B PRKCH PRKD1 PRKD3 PRKDC PRMT1 PRMT2 PROSER1 PRPS1 PRPSAP1 PRR13 PRRC2A PRRC2B PRXL2A PSD PSD4 PSENEN PSMA4 PSMA5 PSMC2 PSMC3IP PSMC4 PSMD12 PSMD5 PSMD7 PSMD9 PSME3IP1 PSMG1 PSMG3 PTCD2 PTEN PTER PTGES3 PTK6 PTP4A1 PTPN12 PTPRF PTPRM PTTG1IP PUS10 PVR PWP1 PWWP2B PWWP3A PXN PYCR1 PYM1 PYROXD2 QTGAL QTRT2 RAB11A RAB11FIP2 RAB11FIP5 RAB14 RAB18 RAB1A RAB2A RAB36 RAB3GAP1 RAB42 RAB43 RAB5A RAB6A RAB8A RAB9A RABL3 RABL6 RACGAP1 RAD21 RAI14 RALB RALGDS RALGPS2 RAN RANGAP1 RAP1B RAP2C RAPGEF1 RAPGEF3 RARA RASA1 RAVER2 RBBP4 RBBP7 RBIS RBM12 RBM12B RBM14 RBM15 RBM19 RBM25 RBM4 RBM7 RBM8A RBMXL1 RBPMS2 RCE1 RCHY1 RCN2 REEP5 RELT REPS2 RER1 REV1 REV3L REX1BD RFWD3 RFX8 RFXANK RGPD3 RGPD6 RGS19 RGS22 RGS5 RGS9 RHBDD2 RHOBTB2 RICTOR RIF1 RIMS2 RIOX2 RIT1 RMI1 RNASE1 RNASE4 RND3 RNF121 RNF130 RNF145 RNF166 RNF182 RNF217 RNF38 RNF40 RNF6 RNF7 ROBO4 RPA3 RPAP3 RPL11 RPL13 RPL14 RPL15 RPL22 RPL22L1 RPL23 RPL23A RPL24 RPL27A RPL28 RPL29 RPL31 RPL32 RPL34 RPL35 RPL35A RPL36A RPL36A-HNRNPH2 RPL37A RPL38 RPL6 RPL7 RPL8 RPLP1 RPP38 RPP40 RPRD2 RPS10-NUDT3 RPS14 RPS19 RPS24 RPS27L RPS3 RPS6 RPS6KA2 RPS6KA6 RPS6KB1 RPS9 RSBN1L RSL24D1 RSPH1 RTCA RTF2 RTTN RUNDC3A RUSC2 RWDD4 RXRB RYK RYR3 S100A16 S100A3 S100A4 SACK1H SC5D SCAF11 SCAF8 SCAMP1 SCAMP3 SCARA3 SCARB1 SCFD2 SCMH1 SCP2 SCRN2 SCYL2 SDF4 SDHA SEC11C SEC61G SEL1L3 SELENOT SELENOW SEMA3E SEMA4A SEMA4F SEMA6B SENP6 SEPTIN3 SEPTIN6 SEPTIN8 SEPTIN9 SERP1 SET SETBP1 SETD1A SFT2D2 SGMS2 SGSH SH2D4B SH2D5 SH3BGR SHC1 SHLD1 SHTN1 SIGIRR SIN3A SINHCAF SIRPB2 SIRT2 SIX1 SKIC8 SKP1 SLAIN2 SLC10A3 SLC12A4 SLC12A9 SLC17A9 SLC19A1 SLC1A5 SLC20A2 SLC24A4 SLC25A23 SLC25A24 SLC25A28 SLC25A3 SLC25A46 SLC26A11 SLC29A1 SLC33A1 SLC35A5 SLC35F2 SLC35G1 SLC35G2 SLC38A2 SLC43A1 SLC43A2 SLC66A3 SLC67A1 SLC6A8 SLC7A5 SLC9B2 SLCO2A1 SLIT1 SLK SLX9 SMAD1 SMAD5 SMAGP SMAP2 SMARCA1 SMARCAD1 SMARCC2 SMARCD1 SMC6 SMIM11 SMIM15 SMIM30 SMNDC1 SMYD3 SNAP23 SNAPC2 SNAPC4 SNAPC5 SNF8 SNRK SNRNP35 SNRPB SNRPB2 SNRPC SNRPD1 SNX1 SNX11 SNX2 SNX3 SNX7 SON SOX10 SOX30 SOX5 SP1 SP3 SP4 SPAG4 SPAG8 SPAST SPATA18 SPATA7 SPCS1 SPCS2 SPIRE1 SPRED3 SPSB1 SRD5A3 SREBF1 SREK1 SRGAP3 SRI SRP9 SRPX SRSF10 SRSF2 SRSF3 SRSF5 SRSF7 SS18 SSR1 SSR3 ST20-MTHFS ST3GAL1 ST6GAL1 ST7 STARD4 STK16 STK25 STK36 STMN1 STOX2 STT3A STX10 STX1A STXBP5 SUB1 SUGP2 SUMF2 SUMO2 SUPT6H SUV39H2 SUZ12 SWAP70 SWT1 SYNCRIP SYNPO SYNPO2 SYT2 SYTL5 SZT2 TADA2A TAF12 TAF13 TAF15 TAFAZZIN TAL1 TALDO1 TAMM41 TAOK3 TAP2 TAPBP TARDBP TATDN1 TATDN2 TATDN3 TBC1D14 TBC1D16 TBC1D30 TBC1D8 TBCB TBL1XR1 TBL2 TCAF1 TCAIM TCEAL1 TCEAL8 TCEAL9 TCERG1 TCF25 TCTN1 TDRD12 TEAD2 TENT4A TEPSIN TESC TESMIN TEX2 TFCP2 TFPI2 TG TGFBR2 THAP12 THNSL1 THOC2 THOC5 THRA THSD1 THUMPD3 TIA1 TIGAR TIMELESS TIMM10B TIMM13 TIPE3 TKT TLCD3A TLE5 TLN2 TLR3 TLX1 TM2D2 TMA16 TMBIM4 TMCC3 TMCO1 TMED5 TMED7-TICAM2 TMEFF2 TMEM106C TMEM127 TMEM132A TMEM139 TMEM161A TMEM169 TMEM171 TMEM175 TMEM179B TMEM200B TMEM217B TMEM234 TMEM41B TMEM45B TMEM59 TMEM70 TMEM94 TMEM98 TMPO TMPPE TMSB15C TMTC4 TNFRSF10B TNFRSF14 TNFRSF25 TNFSF4 TNIP1 TNIP3 TNXB TOMM5 TOMM6 TOR1AIP2 TP53BP1 TP53I3 TP53INP2 TP53RK TPGS2 TPI1 TPM3 TPM4 TPP2 TPT1 TRA2B TRAF6 TRAPPC5 TRAPPC6B TRAPPC8 TRIB1 TRIB2 TRIM16 TRIM26 TRIM46 TRIP12 TRIT1 TRMT2A TRPC4AP TRPM3 TRPV3 TSC22D4 TSEN34 TSFM TSHZ1 TSLIG2 TSPAN3 TSPAN5 TSPAN7 TTC17 TTYH3 TUBA1C TUBB6 TUBGCP6 TXNDC17 TXNL4A TXNRD1 TXNRD3 U2AF2 UACA UAP1 UBA1 UBA2 UBC UBE2D2 UBE2D3 UBE2E2 UBE2G1 UBE2J2 UBE2K UBE2N UBE2S UBE2V2 UBE3A UBE4B UBN1 UBP1 UBQLN1 UBR5 UCHL5 UCK1 UFD1 UHMK1 UHRF1 UNC79 UQCR10 UQCRB UQCRC2 UQCRQ URGCP USH2A USHBP1 USP14 USP24 USP25 USP28 USP5 USP53 USP7 USP9X UTP15 UTRN UXS1 VAMP4 VASH2 VAT1 VCL VCP VDAC1 VEGFA VEPH1 VEZF1 VOPP1 VPS13D VPS26A VPS29 VPS37A VPS41 VTA1 VWA5B2 WASF3 WASHC1 WASHC3 WBP1L WDR18 WDR26 WDR31 WDR6 WDR62 WDR70 WDR75 WDR76 WDR89 WDTC1 WIPI2 WWC2 XAF1 XKR8 XPO1 XPO6 XPO7 YAE1 YBX3 YDJC YJEFN3 YLPM1 YWHAE YWHAZ YY1 ZBED1 ZBED11 ZBED5 ZBTB14 ZBTB18 ZBTB34 ZBTB38 ZBTB8A ZC3H12B ZC3H18 ZCRB1 ZDHHC7 ZDHHC8 ZFAND5 ZFAND6 ZFP14 ZFP62 ZFP90 ZFYVE1 ZFYVE19 ZFYVE21 ZKSCAN3 ZMIZ2 ZMYM1 ZMYM5 ZNF112 ZNF114 ZNF138 ZNF17 ZNF174 ZNF18 ZNF181 ZNF207 ZNF219 ZNF225 ZNF227 ZNF254 ZNF260 ZNF274 ZNF292 ZNF30 ZNF32 ZNF34 ZNF341 ZNF383 ZNF384 ZNF385A ZNF385D ZNF41 ZNF410 ZNF436 ZNF444 ZNF461 ZNF467 ZNF493 ZNF521 ZNF557 ZNF567 ZNF576 ZNF583 ZNF586 ZNF587 ZNF595 ZNF613 ZNF644 ZNF658 ZNF665 ZNF674 ZNF678 ZNF706 ZNF707 ZNF71 ZNF746 ZNF747 ZNF766 ZNF768 ZNF776 ZNF785 ZNF786 ZNFX1 ZNG1B ZNRF1 ZRANB2 ZUP1 ZWILCH
